Paper: PMC5472287
Source: Rummagene, which extracts columns of genes from supplementary tables. Genes are given as human symbols even where the study used another organism, and not in the table's order.

Column: pone.0179348.s003.docx-0-Unnamed_2
Caption: (POU5F1), rs13437088 (MICA). Most of these SNPs (except rs702873) showed an association with T1Ps (**S3 Table**)  SNPs associations with psoriasis, type I psoriasis and type II psoriasis.CI- confidence interval; OR- odds ratio; RAF- risk allele frequency.(DOCX)  Click here for additional data file
Genes (32): B3GNT2 CDKAL1 COG6 CSMD1 ERAP1 FBXL19 GJB2 HLA-C IFIH1 IFNLR1 IL12B IL13 IL23R LCE1C MICA NFKBIA NOS2 POU5F1 PTPN22 PTTG1 REL RNF114 RNF39 RPS26 SDC4 SOCS1 STAT3 TNFAIP3 TNIP1 TRAF3IP2 TYK2 ZNF816

Column: pone.0179348.s001.docx-0-Gene
Caption: (associated with Ps and Crohn disease) [40]. Eventually, 39 SNPs were selected for genotyping (**S1 Table**)  SNPs selected for analysis.When OR for combined analysis was not provided in the reference, an OR for discovery sample is given. In case of SNPs not fulfilling selection criteria the reason for inclusion in the study is given in “Remarks”. ORref- odds ratio in previous studies; ORpres- odds ratio in the present study; Pref- P value in previous studies; RAFref- risk allele frequency in the controls in previous studies; RAFpres- risk allele frequency in the controls in the present study; §Statistical power of our study to detect the association with an alpha of 0.05 (based on risk allele frequency in our control group and OR from the reference study); ORD- odds ratio for discovery sample; #OR for psoriatic arthritis; *based on OR in German population.(DOCX)  Click here for additional data file
Genes (33): B3GNT2 CDKAL1 COG6 CSMD1 ERAP1 FBXL19 GJB2 HLA-C IFIH1 IFNLR1 IL12B IL13 IL23R LCE1C MICA NFKBIA NOS2 POU5F1 PTPN22 PTTG1 REL RNF114 RNF39 RPS26 SDC4 SOCS1 STAT3 TNFAIP3 TNIP1 TRAF3IP2 TYK2 ZMIZ1 ZNF816
